Paper: PMC12748077
Source: Rummagene, which extracts columns of genes from supplementary tables. Genes are given as human symbols even where the study used another organism, and not in the table's order.

Column: JAH3-14-e038648-s002.pdf-2-KLK14
Genes (49): ADAM12, AIFM1, ALDH5A1, AMOT, AOC3, AXIN1, BAIAP2, C19orf12, CCL16, CCL3, CCN1, CHIT1, CKB, COL4A1, CTRC, EGFL7, EGFLAM, ENPP7, GAST, GPR37, GSTM4, IGFBP1, IGFBP2, IGFBPL1, LAG3, LAT2, LEFTY2, LONP1, MICALL2, MILR1, MMUT, MUC13, MYO9B, NCLN, NOTCH3, NTF3, OCLN, OXCT1, PALM2AKAP2, PDZK1, PQBP1, PTP4A3, RBM19, RIDA, SCLY, SMNDC1, SPINK6, SPON2, SUOX

Column: JAH3-14-e038648-s002.pdf-20-IL6ST
Genes (49): ABCA2, ADGRB3, ATP6AP2, CCL27, CD164L2, CD40LG, CEMIP2, CHM, CLMP, CNP, COMT, COQ7, CRYZL1, DCN, DNAJC9, DPT, ECE1, EIF5A, EREG, ESM1, FKBP14, FNTA, FXN, FXYD5, GORASP2, IGSF21, IL1R1, IRAK4, IST1, LAYN, LHB, LRTM2, MSLN, MYO6, OGA, PKN3, PRC1, PTPRZ1, RRM2, RTN4R, SCRIB, SFTPD, SH3GL3, SMPD3, STXBP1, TBCB, TNFSF13, TRAF3IP2, WFDC1

Column: JAH3-14-e038648-s002.pdf-48-SNX9
Genes (49): ADGRG2, ANXA3, ARF6, BPIFB1, CA13, CA2, CCL5, CD209, CD93, CHMP6, CMC1, COL24A1, CRYBB1, CTSE, CYTH3, DAAM1, DNER, DUSP3, FABP5, FAP, FGL1, FYB1, GGACT, GGCT, GPI, GUCY2C, HBEGF, IFNG, IL31RA, INPP1, ITGA2, ITGB2, JAM3, KIR2DL3, KLRD1, LACTB2, LRIG1, MST1, NIT2, PM20D1, RABEP1, RAC3, RGL2, SEMA4D, SNAP23, SPINT3, SYTL4, TCN2, TFPI
